Source: Rummagene, which extracts columns of genes from supplementary tables. Genes are given as human symbols even where the study used another organism, and not in the table's order.

Genes (48): TWIST1, NEUROG3, BHLHE22, TCF24, NEUROD4, ASCL3, OLIG1, BHLHA15, OLIG3, MYF5, NEUROG2, MYF6, TAL1, OLIG2, ATOH8, BHLHA9, TAL2, ATOH7, BHLHE41, MYOD1, SCX, NEUROG1, MSC, PTF1A, NEUROD6, NEUROD1, LYL1, NHLH2, ATOH1, TCF23, ASCL5, MESP2, TWIST2, FERD3L, HAND2, ASCL4, HAND1, TCF21, BHLHE23, NHLH1, MESP1, MYOG, ASCL1, TCF15, ASCL2, FIGLA, NEUROD2, BHLHE40
Column: ijms-22-12855.nxml--Part_A; ijms-22-12855.nxml--Part_A_Class_II-Class_II_Interactions
Caption: in Table 3 (parts A and B), Table 4 (parts A and B), and **Table 5**  Homodimeric interactions of Class I and II bHLH TFsClass ITCF3/E47TCF3/E12TCF4TCF12Class IIMYOD1 (e)MYOG (e)MYF5 (e)MYF6 (e)MESP1MESP2FIGLASCXTCF15TWIST1TWIST2FERD3LHAND1HAND2PTF1ANEUROD1NEUROD2NEUROG1NEUROD4NEUROD6ATOH1NEUROG2NEUROG3ATOH7ATOH8BHLHA15ASCL1ASCL2ASCL3ASCL4ASCL5TAL1TAL2LYL1NHLH1NHLH2MSCTCF21TCF23TCF24BHLHA9BHLHE22BHLHE23 (c)OLIG1OLIG2OLIG3BHLHE40BHLHE41Color key:

Genes (45): HAND2, BHLHE41, NHLH2, TCF21, TCF15, LYL1, OLIG1, HAND1, ATOH8, PTF1A, BHLHA9, TAL1, TCF4, MESP1, ATOH7, OLIG2, FIGLA, NEUROG1, MESP2, NEUROD4, NEUROD1, BHLHE40, NEUROD2, FERD3L, TCF24, NHLH1, OLIG3, ATOH1, TCF23, TWIST1, BHLHE22, TCF12, MSC, ASCL5, BHLHA15, SCX, ASCL3, NEUROD6, NEUROG3, TWIST2, ASCL1, ASCL2, TAL2, NEUROG2, ASCL4
Column: ijms-22-12855.nxml--Unnamed_0

Paper: PMC8657788
